Paper: PMC4658333
Gene lists read by software from the paper's tables and supplementary files (Rummagene). Names were converted to human gene symbols, whatever the organism studied; row order is not kept.

Column: main.nxml--Gene
Caption: of channel function and may even be dominant-negative, if a channel fragment is produced (**Table 1**)  Evidence for change in calcium channel function in psychiatric disorders linked with calcium channel genesCACNA1B, CACNA1C, CACNA1H, CACNA1S, CACNB4, CACNA2D1,2,4CACNA1CCACNAICCACNA2D3CACNB2CACNA1HCACNA1DCACNA2D2FMR1
Genes (7): CACNA1C, CACNA1D, CACNA1H, CACNA2D2, CACNA2D3, CACNB2, FMR1
